Gene lists read by software from the paper's tables and supplementary files (Rummagene). Names were converted to human gene symbols, whatever the organism studied; row order is not kept.

Genes (56): TENT4A, SLC35F2, FGFR2, VWF, CHSY1, APOM, PON1, ACSF2, CD48, PYCARD, RBP5, SLC7A5, FCAMR, WIPF1, C4BPA, SH2D3A, CTBP2, SLC7A9, STING1, GLRX, CCL5, CSRNP1, IFFO2, ARHGEF3, CYS1, BICC1, LYN, ACADS, AQP1, CALM2, MAML3, PGM1, SORBS2, UHRF1, FYN, CMBL, OAT, GSTP1, CMYA5, TRIM55, TAGLN2, GET4, MSRB1, ZGPAT, MGP, AHCY, FITM1, MGMT, MIDEAS, CCN1, CRIM1, SEL1L3, ANK2, TNC, FAM124B, IFNGR2
Column: 13148_2018_525_MOESM5_ESM.docx-0-Unnamed_2
Caption: by published studies discussed above and identified 86 common differentially methylated sites (Additional file **5**)  Table S4. Validation of previously reported methylation findings. (DOCX 34 kb)

Genes (180): SP5, OAT, TTBK1, SH2D3A, CBR4, MAP3K8, RNF39, MUC12, ACADS, PKM, NSMAF, FBN2, SEC31B, B3GALT4, APOM, RCN3, TENT4A, GRK5, LRRC3, OTUB1, SLC2A4RG, GSDME, MYADM, NHERF2, PCMT1, LDB1, DPM2, RHOB, GRAMD1A, ONECUT2, ZFPM1, VPS37B, ASPA, ADCY9, RREB1, PLEKHO1, VWA1, DAB2IP, ANXA2, CCDC42, SLFN13, RPS6, MTUS2, ATOH8, KLF6, SLC12A7, MRPL15, CD63, PTK2B, CACNA1A, WNK4, BHLHE40, CLDN1, RASSF5, BCL9L, ADCY3, QTGAL, MEIS1, INPP5D, ELFN1, TTPA, GPT2, TTC36, ACSL1, TSC22D4, SRI, SLC30A10, ITGB2, CRACR2A, SLC43A1, MGRN1, TRAF1, MAB21L4, SLC39A14, BAIAP2, RNF182, ZNF782, HOXA3, LIMS2, NR5A2, GPT, RASGEF1A, SLC25A47, PLIN1, PRDM8, ZNF385A, SLC2A2, PPP1R3C, NCOR2, CHID1, TIAM1, GGACT, SH3PXD2A, SHMT1, CYBA, SHANK2, GNPNAT1, DUSP1, SH3BP2, HLA-B, ACSS1, SLC6A1, CMBL, CYP2E1, ZBTB16, TF, LRCH4, UHRF1, FNDC11, RXRA, EBF1, ARHGEF2, APOB, APBB2, STAP2, ZNF532, GJB2, FERMT3, MYO15B, IRS1, GLTPD2, CD82, MEIS2, RNF14, FAM20A, GSTP1, PHYH, PGM1, PKN1, PHF13, GFRA3, GIMAP1, ETV2, IFFO1, RAI1, GABBR1, NDRG1, ETS1, FOXN3, HOXA4, KCNQ4, TMEM139, RHOG, RAB3D, PLEC, CPLX1, HDAC7, AGBL2, F2RL3, USP36, CSRNP1, TNFAIP2, RBP4, HLA-DOA, PIK3CG, DHCR24, SEPHS2, HOXB3, BIN1, SCN8A, MPST, TMEM135, PPP1R18, NADK, DLX5, MRPL45, NR2F2, CYS1, EPHX2, ACTG1, HACD3, SLC1A5, ATP5MC2, NLRP6, PON3, RALGAPA2, SDE2, LSS, TOLLIP, RGS12
Column: 13148_2018_525_MOESM1_ESM.docx-0-Unnamed_1
Caption: quality control measures and was removed from further analysis. Using data from the remaining **1**  Table S1. CpG islands differentially methylated between normal and fibrotic samples (N = 208) (DOCX 37 kb)

Genes (61): CMIP, S100A2, ACTG1, ALAS1, SLAMF1, QSOX1, ZNF497, DHX9, OTUB1, NOTCH1, STARD13, IL12RB1, NRM, NAV2, TMIGD2, ATP9A, PLEKHG6, PKN1, LONRF1, ARHGAP25, ATP11B, PRDM16, MAPKAPK3, H3C8, TNIP2, FAM110B, PPM1B, ANXA2, MAP6, ZC3H12D, PEX6, BTG2, PITPNM1, FANCE, TRAF1, NXN, MEOX1, WARS1, ARHGEF2, ARSB, PRICKLE2, NFKBIE, CTSA, ARHGDIB, ITGB2, SYNPO, CAMKMT, CHST11, ATP6V0D1, UBASH3B, CORO1B, FLOT1, AGO2, CORO1C, PIEZO1, PRDM8, LCP2, RGS3, CAMTA1, INHBB, ANXA6
Column: 13148_2018_525_MOESM2_ESM.docx-0-Table_S2_Top_100_differentially_methylated_CpG_sites_1
Caption: analysis. Using data from the remaining 11 cirrhosis and 15 normal samples, we identified **2**  Table S2. Top 100 differentially methylated CpG sites (DOCX 30 kb)

Paper: PMC6044005
